Paper: PMC13779987 (part 1 of 2)
Gene lists read by software from the paper's tables and supplementary files (Rummagene). Names were converted to human gene symbols, whatever the organism studied; row order is not kept.

Column: 13148_2026_2232_MOESM3_ESM.xlsx-Sheet1-gene
Genes (547): AARS2, AASS, ABAT, ABCA9, ABCB10, ABCB6, ABCB8, ABHD10, ACAA2, ACACB, ACAD8, ACAD9, ACADL, ACADS, ACADSB, ACAT1, ACOT2, ACOT7, ACP6, ACSF2, ACSL1, ACSM1, ACSM5, ACSS1, ACSS3, ADCK2, ADCK5, ADHFE1, AFG3L2, AGK, AGMAT, AGPAT4, AGPAT5, AGXT, AGXT2, AHCYL1, AIFM2, AK3, AKAP1, AKAP10, AKR1B10, AKR7A2, ALDH1B1, ALDH1L1, ALDH2, ALDH6A1, ALDH7A1, ALDH9A1, ALKBH7, ANGEL2, ARF5, ARG2, ARL2, ASPNAT, ATAD1, ATAD3B, ATPAF2, AUH, AURKAIP1, BAK1, BCL2, BCL2L10, BCL2L13, BCL2L2, BDH1, BIK, BLOC1S1, BNIP3, BNIP3L, BOK, BOLA1, C15orf61, C1QBP, C2orf69, CA5A, CARS2, CAT, CBR3, CBR4, CCDC127, CCDC51, CCDC90B, CHCHD10, CHCHD2, CHCHD3, CHCHD5, CHCHD6, CHDH, CHPT1, CISD1, CISD3, CKMT1B, CLPB, CLPP, CLYBL, CMC1, CMPK2, COMT, COMTD1, COQ10A, COQ10B, COQ2, COQ3, COQ5, COQ7, COQ9, COX10, COX16, COX17, COX18, COX19, COX4I2, COX5A, COX6A1, COX6A2, COX6B1, COX6B2, COX6C, COX7A1, COX7A2L, COX7B2, COX7C, COXFA4, CPOX, CPS1, CPT2, CRY1, CS, CYB5B, CYB5R3, CYC1, CYP11A1, CYP11B2, CYP27A1, CYP27B1, D2HGDH, DARS2, DBT, DCXR, DECR1, DHODH, DHRS7B, DHTKD1, DLAT, DLD, DMGDH, DNA2, DNAJC11, DNAJC15, DNAJC19, DNAJC4, DNLZ, ECH1, ECHDC2, ECHDC3, ECHS1, EFHD1, ENDOG, EPHX2, ERAL1, ETFB, ETHE1, FABP1, FAM162A, FARS2, FASN, FASTKD1, FASTKD3, FBXL4, FDX1, FH, FIS1, FKBP10, FKBP8, FTH1, FTMT, GADD45GIP1, GATM, GCAT, GFER, GFM1, GHITM, GLDC, GLOD4, GLRX2, GLRX5, GLS, GLS2, GLUD1, GLYAT, GOLPH3, GOT2, GPAM, GPD2, GRHPR, GRPEL1, GRPEL2, GSR, GUF1, HADH, HADHB, HDHD3, HEBP1, HEMK1, HIBADH, HINT2, HINT3, HPDL, HSCB, HSD17B4, HSD17B8, HSDL2, HSPA9, IARS2, IDE, IDH2, IDH3A, IDI1, IMMP1L, IMMP2L, ISCA1, KGD4, KMO, LACTB, LACTB2, LAP3, LARS2, LDHB, LETM1, LETM2, LIG3, LIPT2, LONP1, LRPPRC, LYPLA1, LYPLAL1, LYRM7, MACROD1, MARS2, MAVS, MCCC1, MCCC2, MCCD1, MDH2, METTL4, METTL5, METTL8, MFF, MFN1, MGST3, MIPEP, MISO1, MLYCD, MMAA, MMAB, MMADHC, MPV17, MPV17L2, MRM1, MRPL1, MRPL10, MRPL12, MRPL13, MRPL14, MRPL15, MRPL16, MRPL17, MRPL18, MRPL19, MRPL20, MRPL23, MRPL28, MRPL34, MRPL36, MRPL38, MRPL41, MRPL44, MRPL48, MRPL53, MRPL54, MRPS10, MRPS14, MRPS15, MRPS16, MRPS17, MRPS18A, MRPS2, MRPS22, MRPS24, MRPS25, MRPS26, MRPS27, MRPS28, MRPS30, MRPS35, MRPS6, MRPS9, MRS2, MSRB2, MTCH1, MTCH2, MTFMT, MTG1, MTHFD1L, MTHFD2L, MTHFS, MTPAP, MTRF1, MUL1, NAGS, NDUFA10, NDUFA12, NDUFA13, NDUFA3, NDUFA5, NDUFA6, NDUFA7, NDUFA9, NDUFAB1, NDUFAF1, NDUFAF2, NDUFAF4, NDUFB1, NDUFB10, NDUFB2, NDUFB3, NDUFB8, NDUFB9, NDUFC1, NDUFC2, NDUFS1, NDUFS4, NDUFS5, NDUFS6, NDUFS7, NDUFS8, NDUFV2, NFS1, NIPSNAP1, NIPSNAP3A, NIPSNAP3B, NIT2, NLN, NME3, NME4, NME6, NMNAT3, NSUN2, NSUN4, NT5DC3, NT5M, NTHL1, NUBPL, NUDT13, NUDT19, NUDT5, NUDT8, OAT, OMA1, OPA3, OSBPL1A, OSGEPL1, OXA1L, OXCT1, OXNAD1, OXR1, PARS2, PCBD2, PCCB, PDE12, PDE2A, PDHA2, PDHB, PDK1, PDK2, PDK4, PDP2, PDPR, PDSS1, PDSS2, PET117, PGS1, PHB1, PHYH, PIF1, PINK1, PISD, PITRM1, PLD6, PLSCR3, PMAIP1, PMPCA, PMPCB, PNKD, PNPLA8, PNPO, PNPT1, POLDIP2, POLG2, POLQ, POLRMT, PPIF, PPM1K, PPTC7, PRDX6, PRKACA, PRODH, PTCD1, PTCD3, PTGR3, PTRH1, PUSL1, PXMP2, PYCR2, QDPR, QRSL1, QTRT1, RARS2, RDH13, RDH14, RECQL4, REXO2, RFK, RHOT2, RMND1, RNASEH1, RPIA, RSAD1, SAMM50, SCO1, SDHA, SDHAF1, SDHAF2, SDHB, SDR39U1, SDSL, SERHL2, SFXN1, SFXN2, SFXN3, SFXN4, SFXN5, SIRT4, SIRT5, SLC25A1, SLC25A10, SLC25A12, SLC25A15, SLC25A16, SLC25A18, SLC25A20, SLC25A22, SLC25A23, SLC25A24, SLC25A25, SLC25A26, SLC25A27, SLC25A28, SLC25A29, SLC25A30, SLC25A31, SLC25A33, SLC25A34, SLC25A35, SLC25A37, SLC25A38, SLC25A4, SLC25A40, SLC25A41, SLC25A42, SLC25A46, SLC30A9, SND1, SOD1, SPATA19, SPATA20, SPG7, SPHK2, SPR, SPRYD4, SPTLC2, STARD7, STX17, STYXL1, SUCLA2, SUCLG2, SUPV3L1, SURF1, SYNJ2BP, TARS2, TFAM, TFB1M, TFB2M, THEM4, THEM5, THG1L, TIMCC, TIMM10, TIMM13, TIMM17A, TIMM23, TIMM44, TIMM50, TK2, TMEM126A, TMEM126B, TMEM143, TMEM186, TMEM65, TMLHE, TOMM20, TOMM20L, TOMM22, TOMM34, TOMM40L, TOMM6, TOMM7, TOP1MT, TOP3A, TRAP1, TRIAP1, TRIT1, TRMT5, TRMT61B, TRMU, TRNT1, TRUB2, TSFM, TST, TTC19, TUFM, TXN2, TXNRD1, TXNRD2, UCP1, UCP2, UCP3, UNG, UQCC4, UQCRB, UQCRC1, UQCRFS1, UQCRH, USP30, VDAC1, VDAC2, YARS2

Column: 13148_2026_2232_MOESM4_ESM.xlsx-Sheet1-gene
Genes (470): AARS2, AASS, ABAT, ABCA9, ABCB10, ABCB6, ABCB8, ABHD10, ACAA2, ACACB, ACAD8, ACAD9, ACADS, ACADSB, ACAT1, ACOT2, ACOT7, ACSF2, ACSL1, ACSM1, ACSM5, ACSS1, ACSS3, ADCK2, ADCK5, ADHFE1, AFG3L2, AGK, AGMAT, AGPAT4, AGPAT5, AGXT, AGXT2, AIFM2, AK3, AKAP1, AKAP10, AKR1B10, AKR7A2, ALDH1B1, ALDH1L1, ALDH2, ALDH6A1, ALDH7A1, ALDH9A1, ALKBH7, ANGEL2, ARF5, ARG2, ARL2, ASPNAT, ATAD1, ATAD3B, ATPAF2, AURKAIP1, BAK1, BCL2, BCL2L10, BCL2L13, BDH1, BIK, BLOC1S1, BNIP3, BNIP3L, BOK, BOLA1, C15orf61, C1QBP, C2orf69, CA5A, CARS2, CAT, CBR3, CBR4, CCDC127, CCDC51, CCDC90B, CHCHD2, CHCHD3, CHCHD5, CHCHD6, CHDH, CHPT1, CISD1, CKMT1B, CLPB, CLYBL, CMC1, CMPK2, COMT, COMTD1, COQ2, COQ3, COQ5, COQ7, COX10, COX16, COX17, COX18, COX19, COX4I2, COX6A2, COX6B2, COX7A1, COX7B2, COX7C, COXFA4, CPOX, CPS1, CPT2, CS, CYB5B, CYB5R3, CYC1, CYP11A1, CYP11B2, CYP27A1, D2HGDH, DARS2, DBT, DCXR, DECR1, DHODH, DHRS7B, DLAT, DLD, DMGDH, DNA2, DNAJC11, DNAJC15, DNAJC4, ECH1, ECHDC2, ECHDC3, ECHS1, EFHD1, ENDOG, EPHX2, ETFB, ETHE1, FABP1, FAM162A, FARS2, FASN, FASTKD1, FASTKD3, FBXL4, FDX1, FIS1, FKBP10, FKBP8, FTH1, GADD45GIP1, GATM, GCAT, GFER, GFM1, GHITM, GLDC, GLOD4, GLS, GLS2, GLUD1, GLYAT, GOLPH3, GOT2, GPAM, GPD2, GRHPR, GRPEL1, GRPEL2, GSR, GUF1, HADH, HDHD3, HEBP1, HEMK1, HIBADH, HINT2, HINT3, HPDL, HSCB, HSD17B4, HSD17B8, HSPA9, IARS2, IDE, IDH2, IDH3A, IDI1, IMMP2L, ISCA1, KMO, LACTB, LACTB2, LAP3, LARS2, LDHB, LETM1, LETM2, LONP1, LRPPRC, LYPLA1, LYPLAL1, MACROD1, MAVS, MCCC2, MCCD1, MDH2, METTL4, METTL5, METTL8, MFF, MGST3, MIPEP, MLYCD, MMAA, MMAB, MMADHC, MPV17, MPV17L2, MRM1, MRPL1, MRPL10, MRPL12, MRPL13, MRPL15, MRPL16, MRPL17, MRPL18, MRPL19, MRPL20, MRPL23, MRPL28, MRPL34, MRPL36, MRPL38, MRPL41, MRPL44, MRPL48, MRPL54, MRPS10, MRPS14, MRPS15, MRPS17, MRPS18A, MRPS2, MRPS22, MRPS24, MRPS25, MRPS26, MRPS27, MRPS28, MRPS35, MRPS6, MRPS9, MRS2, MSRB2, MTCH1, MTCH2, MTFMT, MTG1, MTHFD1L, MTHFD2L, MTHFS, MTPAP, MUL1, NAGS, NDUFA10, NDUFA12, NDUFA3, NDUFA5, NDUFA6, NDUFAF1, NDUFAF4, NDUFB1, NDUFB10, NDUFB8, NDUFC1, NDUFC2, NDUFS1, NDUFS4, NDUFS5, NDUFS6, NDUFS7, NDUFS8, NDUFV2, NIPSNAP1, NIPSNAP3A, NIPSNAP3B, NIT2, NLN, NME3, NME4, NME6, NMNAT3, NSUN2, NSUN4, NT5DC3, NT5M, NTHL1, NUBPL, NUDT13, NUDT19, NUDT5, NUDT8, OAT, OMA1, OPA3, OSBPL1A, OSGEPL1, OXA1L, OXCT1, OXNAD1, OXR1, PARS2, PCBD2, PCCB, PDE12, PDE2A, PDHA2, PDHB, PDK1, PDK2, PDK4, PDP2, PDPR, PDSS1, PDSS2, PET117, PGS1, PHB1, PIF1, PINK1, PISD, PITRM1, PLD6, PLSCR3, PMAIP1, PMPCA, PMPCB, PNKD, PNPO, PNPT1, POLDIP2, POLG2, POLQ, POLRMT, PPIF, PPM1K, PPTC7, PRDX6, PRODH, PTCD1, PTCD3, PTGR3, PTRH1, PUSL1, PXMP2, PYCR2, QDPR, QRSL1, QTRT1, RDH13, RDH14, RECQL4, REXO2, RHOT2, RMND1, RNASEH1, RPIA, RSAD1, SAMM50, SDHA, SDHAF1, SDHB, SDR39U1, SDSL, SERHL2, SFXN1, SFXN2, SFXN4, SFXN5, SIRT4, SIRT5, SLC25A1, SLC25A10, SLC25A12, SLC25A15, SLC25A16, SLC25A18, SLC25A20, SLC25A22, SLC25A23, SLC25A24, SLC25A26, SLC25A27, SLC25A28, SLC25A29, SLC25A30, SLC25A33, SLC25A34, SLC25A35, SLC25A37, SLC25A38, SLC25A40, SLC25A42, SLC25A46, SLC30A9, SND1, SPATA19, SPATA20, SPG7, SPHK2, SPR, SPRYD4, SPTLC2, STARD7, STX17, STYXL1, SUCLA2, SUCLG2, SUPV3L1, SYNJ2BP, TARS2, TFAM, TFB1M, TFB2M, THEM4, THEM5, THG1L, TIMCC, TIMM10, TIMM13, TIMM17A, TIMM44, TIMM50, TK2, TMEM126A, TMEM143, TMEM186, TMEM65, TOMM20L, TOMM34, TOMM40L, TOMM6, TOMM7, TOP1MT, TRAP1, TRIT1, TRMT61B, TRMU, TRNT1, TRUB2, TST, TUFM, TXN2, TXNRD1, TXNRD2, UCP1, UCP2, UNG, UQCC4, UQCRC1, UQCRFS1, UQCRH, USP30, VDAC1, VDAC2, YARS2

Column: 13148_2026_2232_MOESM5_ESM.xlsx-Sheet1-Gene
Genes (401): AASS, ABAT, ABCB10, ABCB6, ABCB8, ABHD10, ACAA2, ACACB, ACAD8, ACAD9, ACADS, ACADSB, ACAT1, ACOT2, ACOT7, ACP6, ACSF2, ACSL1, ACSM1, ACSM2A, ACSM5, ACSS1, ACSS3, ADCK2, ADCK5, ADHFE1, AGK, AGMAT, AGPAT4, AGPAT5, AGXT, AGXT2, AIFM2, AKAP1, AKAP10, AKR1B10, ALDH1B1, ALDH1L1, ALDH2, ALDH6A1, ALDH7A1, ALDH9A1, ALKBH7, ARF5, ARG2, ASPNAT, ATAD1, ATAD3B, BAK1, BCL2, BCL2L10, BCL2L13, BIK, BLOC1S1, BNIP3, BNIP3L, BOK, BOLA1, C15orf61, C2orf69, CA5A, CARS2, CAT, CBR3, CBR4, CCDC127, CCDC51, CHCHD1, CHCHD2, CHCHD3, CHCHD5, CHCHD6, CHDH, CHPT1, CISD1, CLPB, CLPP, CLYBL, CMC1, COMT, COMTD1, COQ10B, COQ2, COQ3, COQ5, COQ7, COQ9, COX10, COX16, COX17, COX19, COX4I2, COX5A, COX6A2, COX6B2, COX7A1, COX7B2, COXFA4, CPOX, CPT2, CS, CYB5B, CYB5R3, CYC1, CYP11A1, CYP11B2, CYP27A1, D2HGDH, DARS2, DCXR, DECR1, DHODH, DHRS4, DHRS7B, DLAT, DLD, DMGDH, DNA2, DNAJC11, DNAJC15, DNAJC4, DNLZ, ECH1, ECHDC2, ECHDC3, ECHS1, EFHD1, ENDOG, EPHX2, ETFB, ETHE1, FABP1, FAM162A, FARS2, FASN, FBXL4, FDX1, FIS1, FKBP10, FKBP8, FTH1, GADD45GIP1, GATM, GCAT, GFM1, GHITM, GLDC, GLOD4, GLS2, GLYAT, GOLPH3, GOT2, GRHPR, GRPEL1, GRPEL2, GSR, GUF1, HADH, HADHA, HDHD3, HEBP1, HEMK1, HIBADH, HPDL, HSD17B4, HSD17B8, HSPA9, IDE, IDH3A, IDI1, IMMP2L, ISCA1, LAP3, LARS2, LDHB, LETM1, LETM2, LIPT2, LONP1, LYRM7, MACROD1, MCCC2, MCCD1, METTL5, METTL8, MGST3, MISO1, MLYCD, MMAB, MMADHC, MPV17, MPV17L2, MRM1, MRPL1, MRPL10, MRPL12, MRPL15, MRPL16, MRPL17, MRPL18, MRPL19, MRPL23, MRPL28, MRPL34, MRPL38, MRPL41, MRPL44, MRPL48, MRPL54, MRPS10, MRPS15, MRPS17, MRPS18A, MRPS2, MRPS24, MRPS25, MRPS26, MRPS27, MRPS35, MRPS5, MRPS6, MRPS9, MSRB2, MTCH1, MTFMT, MTG1, MTHFD1L, MTHFS, MTPAP, MUL1, NAGS, NDUFA10, NDUFA11, NDUFA12, NDUFA13, NDUFA3, NDUFA5, NDUFA6, NDUFA9, NDUFAF1, NDUFAF4, NDUFB10, NDUFB8, NDUFC2, NDUFS5, NDUFS6, NDUFS7, NDUFS8, NDUFV2, NIPSNAP1, NIPSNAP3A, NIPSNAP3B, NIT2, NLN, NME3, NME4, NME6, NMNAT3, NSUN4, NT5DC3, NT5M, NUDT13, NUDT19, NUDT8, OAT, OMA1, OPA3, OXA1L, OXCT1, OXNAD1, OXR1, PARS2, PCBD2, PDE2A, PDHA2, PDHB, PDK1, PDK2, PDK4, PDP2, PDSS1, PDSS2, PET117, PGS1, PIF1, PINK1, PISD, PITRM1, PLD6, PLSCR3, PMAIP1, PMPCA, PMPCB, PNKD, PNPT1, POLDIP2, POLRMT, PPIF, PPM1K, PPTC7, PRDX6, PRODH, PTCD1, PTGR3, PUSL1, PYCR2, QDPR, QTRT1, RDH13, RECQL4, REXO2, RFK, RHOT2, RMND1, RNASEH1, RPIA, RSAD1, RTN4IP1, SAMM50, SDHA, SDHAF1, SDHAF2, SDHB, SDR39U1, SDSL, SERHL2, SFXN1, SFXN2, SFXN4, SFXN5, SIRT4, SLC25A1, SLC25A10, SLC25A15, SLC25A16, SLC25A18, SLC25A23, SLC25A24, SLC25A25, SLC25A27, SLC25A28, SLC25A29, SLC25A30, SLC25A33, SLC25A34, SLC25A37, SLC25A40, SLC25A41, SLC25A42, SLC25A46, SLC30A9, SND1, SPATA19, SPATA20, SPG7, SPHK2, SPR, SPRYD4, SPTLC2, STARD7, STX17, STYXL1, SUCLA2, SUCLG1, SUCLG2, TARS2, TFAM, TFB1M, THEM4, THEM5, THG1L, TIMM10, TIMM13, TIMM17A, TIMM44, TIMM50, TK2, TMEM143, TMEM186, TOMM34, TOMM40L, TOMM6, TOMM7, TOP1MT, TOP3A, TRAP1, TRIT1, TRMT61B, TRNT1, TUFM, TXN2, TXNRD1, TXNRD2, UCP1, UCP2, UQCC4, UQCRB, UQCRC1, UQCRFS1, UQCRH, USP30

Column: 13148_2026_2232_MOESM6_ESM.xlsx-Sheet1-gene
Genes (540): AARS2, AASS, ABAT, ABCA9, ABCB10, ABCB6, ABCB8, ABHD10, ACAA2, ACACB, ACAD8, ACAD9, ACADL, ACADS, ACADSB, ACAT1, ACOT2, ACOT7, ACP6, ACSF2, ACSL1, ACSM1, ACSM5, ACSS1, ACSS3, ADCK2, ADCK5, ADHFE1, AFG3L2, AGK, AGMAT, AGPAT4, AGPAT5, AGXT, AGXT2, AHCYL1, AIFM2, AK3, AKAP1, AKAP10, AKR1B10, AKR7A2, ALDH1B1, ALDH1L1, ALDH2, ALDH6A1, ALDH7A1, ALDH9A1, ALKBH7, ANGEL2, ARF5, ARG2, ARL2, ASPNAT, ATAD1, ATAD3B, ATPAF2, AUH, AURKAIP1, BAK1, BCL2, BCL2L10, BCL2L13, BCL2L2, BDH1, BIK, BLOC1S1, BNIP3, BNIP3L, BOK, BOLA1, C15orf61, C1QBP, C2orf69, CA5A, CARS2, CAT, CBR3, CBR4, CCDC127, CCDC51, CCDC90B, CHCHD10, CHCHD2, CHCHD3, CHCHD5, CHCHD6, CHDH, CHPT1, CISD1, CISD3, CKMT1B, CLPB, CLPP, CLYBL, CMC1, CMPK2, COMT, COMTD1, COQ10A, COQ2, COQ3, COQ5, COQ7, COQ9, COX10, COX16, COX17, COX18, COX19, COX4I2, COX5A, COX6A1, COX6A2, COX6B1, COX6B2, COX6C, COX7A1, COX7A2L, COX7B2, COX7C, COXFA4, CPOX, CPS1, CPT2, CRY1, CS, CYB5B, CYB5R3, CYC1, CYP11A1, CYP11B2, CYP27A1, CYP27B1, D2HGDH, DARS2, DBT, DCXR, DECR1, DHODH, DHRS7B, DHTKD1, DLAT, DLD, DMGDH, DNA2, DNAJC11, DNAJC15, DNAJC19, DNAJC4, DNLZ, ECH1, ECHDC2, ECHDC3, ECHS1, EFHD1, ENDOG, EPHX2, ERAL1, ETFB, ETHE1, FABP1, FAM162A, FARS2, FASN, FASTKD1, FASTKD3, FBXL4, FDX1, FIS1, FKBP10, FKBP8, FTH1, FTMT, GADD45GIP1, GATM, GCAT, GFER, GFM1, GHITM, GLDC, GLOD4, GLRX5, GLS, GLS2, GLUD1, GLYAT, GOLPH3, GOT2, GPAM, GPD2, GRHPR, GRPEL1, GRPEL2, GSR, GUF1, HADH, HADHB, HDHD3, HEBP1, HEMK1, HIBADH, HINT2, HINT3, HPDL, HSCB, HSD17B4, HSD17B8, HSDL2, HSPA9, IARS2, IDE, IDH2, IDH3A, IDI1, IMMP1L, IMMP2L, ISCA1, KGD4, KMO, LACTB, LACTB2, LAP3, LARS2, LDHB, LETM1, LETM2, LIG3, LIPT2, LONP1, LRPPRC, LYPLA1, LYPLAL1, LYRM7, MACROD1, MARS2, MAVS, MCCC1, MCCC2, MCCD1, MDH2, METTL4, METTL5, METTL8, MFF, MFN1, MGST3, MIPEP, MISO1, MLYCD, MMAA, MMAB, MMADHC, MPV17, MPV17L2, MRM1, MRPL1, MRPL10, MRPL12, MRPL13, MRPL14, MRPL15, MRPL16, MRPL17, MRPL18, MRPL19, MRPL20, MRPL23, MRPL28, MRPL34, MRPL36, MRPL38, MRPL41, MRPL44, MRPL48, MRPL53, MRPL54, MRPS10, MRPS14, MRPS15, MRPS16, MRPS17, MRPS18A, MRPS2, MRPS22, MRPS24, MRPS25, MRPS26, MRPS27, MRPS28, MRPS30, MRPS35, MRPS6, MRPS7, MRPS9, MRS2, MSRB2, MTCH1, MTCH2, MTFMT, MTG1, MTHFD1L, MTHFD2L, MTHFS, MTPAP, MTRF1, MUL1, NAGS, NDUFA10, NDUFA12, NDUFA13, NDUFA3, NDUFA5, NDUFA6, NDUFA7, NDUFA9, NDUFAB1, NDUFAF1, NDUFAF2, NDUFAF4, NDUFB1, NDUFB10, NDUFB2, NDUFB3, NDUFB7, NDUFB8, NDUFB9, NDUFC1, NDUFC2, NDUFS1, NDUFS4, NDUFS5, NDUFS6, NDUFS7, NDUFS8, NDUFV2, NFS1, NIPSNAP1, NIPSNAP3A, NIPSNAP3B, NIT2, NLN, NME3, NME4, NME6, NMNAT3, NSUN2, NSUN4, NT5DC3, NT5M, NUBPL, NUDT13, NUDT19, NUDT5, NUDT8, OAT, OMA1, OPA3, OSBPL1A, OSGEPL1, OXA1L, OXCT1, OXNAD1, OXR1, PARS2, PCBD2, PCCB, PDE12, PDE2A, PDHA2, PDHB, PDK1, PDK2, PDK4, PDP2, PDPR, PDSS1, PDSS2, PET117, PGS1, PIF1, PINK1, PISD, PITRM1, PLD6, PLSCR3, PMAIP1, PMPCA, PMPCB, PNKD, PNPLA8, PNPO, PNPT1, POLDIP2, POLG2, POLQ, POLRMT, PPIF, PPM1K, PPTC7, PRDX6, PRODH, PTCD1, PTCD3, PTGR3, PTRH1, PUSL1, PXMP2, PYCR2, QDPR, QRSL1, QTRT1, RDH13, RDH14, RECQL4, REXO2, RFK, RHOT2, RMND1, RNASEH1, RPIA, RSAD1, RTN4IP1, SAMM50, SCO1, SDHA, SDHAF1, SDHAF2, SDHB, SDR39U1, SDSL, SERHL2, SFXN1, SFXN2, SFXN3, SFXN4, SFXN5, SIRT4, SIRT5, SLC25A1, SLC25A10, SLC25A12, SLC25A15, SLC25A16, SLC25A18, SLC25A20, SLC25A22, SLC25A23, SLC25A24, SLC25A25, SLC25A26, SLC25A27, SLC25A28, SLC25A29, SLC25A30, SLC25A31, SLC25A33, SLC25A34, SLC25A35, SLC25A37, SLC25A38, SLC25A4, SLC25A40, SLC25A41, SLC25A42, SLC25A44, SLC25A46, SLC30A9, SND1, SOD1, SPATA19, SPATA20, SPG7, SPHK2, SPR, SPRYD4, SPTLC2, STARD7, STX17, STYXL1, SUCLA2, SUCLG2, SUPV3L1, SURF1, SYNJ2BP, TARS2, TFAM, TFB1M, TFB2M, THEM4, THEM5, THG1L, TIMCC, TIMM10, TIMM13, TIMM17A, TIMM23, TIMM44, TIMM50, TK2, TMEM126A, TMEM126B, TMEM143, TMEM186, TMEM65, TOMM20, TOMM22, TOMM34, TOMM40L, TOMM6, TOMM7, TOP1MT, TOP3A, TRAP1, TRIAP1, TRIT1, TRMT61B, TRMU, TRNT1, TRUB2, TSFM, TST, TTC19, TUFM, TXN2, TXNRD1, TXNRD2, UCP1, UCP2, UCP3, UNG, UQCC4, UQCRB, UQCRC1, UQCRFS1, UQCRH, UQCRQ, USP30, VDAC1, YARS2

Column: 13148_2026_2232_MOESM7_ESM.xlsx-Sheet1-gene
Genes (876): AARS2, AASS, ABAT, ABCB8, ABCD2, ABCD3, ABHD10, ABHD11, ACAA1, ACAA2, ACACA, ACACB, ACAD10, ACAD8, ACAD9, ACADM, ACADS, ACADSB, ACADVL, ACAT1, ACCS, ACLY, ACOT11, ACOT13, ACOT2, ACOT7, ACP6, ACSF2, ACSF3, ACSL1, ACSL6, ACSM1, ACSM3, ACSS1, ACSS3, ADCK1, ADCK2, ADCK5, ADCY10, ADHFE1, AFG3L2, AGK, AGMAT, AGPAT4, AGPAT5, AHCYL1, AIFM2, AIFM3, AK2, AK3, AK4, AKAP1, AKAP10, AKR7A2, ALDH18A1, ALDH1B1, ALDH2, ALDH3A2, ALDH4A1, ALDH5A1, ALDH6A1, ALDH7A1, ALDH9A1, ALKBH1, ALKBH7, AMACR, AMT, ANGEL2, APEX1, ARF5, ARL2, ARMC10, ASPNAT, ATAD1, ATAD3A, ATAD3B, ATP23, ATP5F1A, ATP5F1C, ATP5F1D, ATP5IF1, ATP5MC1, ATP5MC3, ATP5PD, ATP5PO, ATPAF1, ATPAF2, ATPSCKMT, AUH, BAD, BAK1, BAX, BCAT2, BCKDHA, BCKDHB, BCKDK, BCL2, BCL2A1, BCL2L1, BCL2L11, BCL2L13, BCL2L2, BCO2, BCS1L, BDH1, BID, BIK, BLOC1S1, BNIP3, BNIP3L, BOK, BOLA1, BOLA3, BPHL, C15orf61, C1QBP, C2orf69, C5orf63, C6orf136, C8orf82, CARS2, CASP3, CASP8, CASP9, CAT, CBR3, CBR4, CCDC127, CCDC90B, CDK5RAP1, CEP89, CHCHD10, CHCHD2, CHCHD3, CHCHD4, CHCHD5, CHCHD6, CHCHD7, CHDH, CHPT1, CISD1, CKMT2, CLPB, CLPP, CLPX, CLYBL, CMC1, CMC2, CMPK2, COA1, COA4, COA5, COA6, COASY, COMT, COMTD1, COQ10A, COQ10B, COQ2, COQ3, COQ4, COQ5, COQ6, COQ7, COQ8A, COQ8B, COQ9, COX10, COX11, COX14, COX15, COX16, COX17, COX18, COX19, COX20, COX4I1, COX5A, COX6B1, COX6B2, COX6C, COX7A2L, COXFA4, COXFA4L3, CPOX, CPT1A, CPT1B, CPT1C, CPT2, CRAT, CRLS1, CROT, CRY1, CRYZ, CYB5B, CYB5R3, CYC1, CYP11A1, CYP24A1, CYP27A1, D2HGDH, DAP3, DARS2, DBI, DBT, DCAKD, DCXR, DDX28, DECR1, DELE1, DGLUCY, DGUOK, DHODH, DHRS1, DHRS4, DHRS7B, DHTKD1, DIABLO, DLAT, DLD, DLST, DMPK, DNA2, DNAJA3, DNAJC15, DNAJC30, DNAJC4, DNLZ, DNM1L, DTYMK, DUS2, DUT, EARS2, ECH1, ECHDC1, ECHDC2, ECHDC3, ECHS1, ECI1, ECI2, ECSIT, EFHD1, EHHADH, ELAC2, ENDOG, EPHX2, ERAL1, ETFA, ETFB, ETFBKMT, ETFDH, ETFRF1, ETHE1, EXD2, EXOG, FAHD1, FAM162A, FAM185A, FARS2, FASN, FASTK, FASTKD1, FASTKD2, FASTKD3, FASTKD4, FASTKD5, FBXL4, FDPS, FDX1, FDXR, FECH, FHIT, FIS1, FOXRED1, FPGS, FTH1, FXN, GATB, GATC, GATM, GCAT, GCDH, GDAP1, GFER, GFM1, GFM2, GHITM, GLDC, GLOD4, GLRX2, GLRX5, GLS, GLS2, GLUD1, GLYCTK, GOLPH3, GOT2, GPAM, GPAT2, GPD2, GPT2, GPX1, GPX4, GRHPR, GRPEL1, GRPEL2, GRSF1, GSR, GSTK1, GSTZ1, GTPBP10, GTPBP3, GUF1, GUK1, HADH, HADHA, HADHB, HAGH, HARS2, HDHD3, HDHD5, HEBP1, HEMK1, HIBADH, HIBCH, HIGD1A, HIGD2A, HINT1, HMGCL, HSCB, HSD17B4, HSD17B8, HSDL1, HSDL2, HSPE1, HTATIP2, HTRA2, IARS2, IBA57, IDH2, IDH3A, IDH3B, IDI1, IFI27, IMMP2L, IMMT, ISCA1, ISCA2, ISCU, ISOC2, IVD, KGD4, KMO, KYAT3, L2HGDH, LACTB, LACTB2, LAP3, LARS2, LDHB, LDHD, LETM1, LETM2, LETMD1, LIAS, LIG3, LIPT1, LONP1, LRPPRC, LYPLAL1, LYRM1, LYRM2, LYRM4, LYRM7, LYRM9, MAIP1, MALSU1, MARS2, MAVS, MCAT, MCCC1, MCCC2, MCEE, MCL1, MDH2, ME2, ME3, MECR, METAP1D, METTL15, METTL17, METTL4, METTL5, METTL8, MFF, MFN1, MFN2, MGME1, MGST1, MGST3, MICOS10, MICU1, MICU2, MIGA2, MIMS1, MIMS2, MIPEP, MISO1, MLYCD, MMAA, MMAB, MMADHC, MMUT, MOCS1, MPC1, MPC2, MPST, MPV17L, MPV17L2, MRM1, MRM2, MRPL1, MRPL10, MRPL12, MRPL13, MRPL14, MRPL15, MRPL16, MRPL17, MRPL18, MRPL19, MRPL2, MRPL20, MRPL21, MRPL22, MRPL23, MRPL24, MRPL27, MRPL28, MRPL30, MRPL32, MRPL33, MRPL34, MRPL35, MRPL36, MRPL37, MRPL38, MRPL39, MRPL4, MRPL40, MRPL41, MRPL42, MRPL43, MRPL44, MRPL45, MRPL47, MRPL48, MRPL49, MRPL50, MRPL51, MRPL52, MRPL53, MRPL54, MRPL55, MRPL9, MRPS10, MRPS11, MRPS12, MRPS14, MRPS15, MRPS16, MRPS17, MRPS18A, MRPS18C, MRPS21, MRPS22, MRPS23, MRPS24, MRPS25, MRPS26, MRPS30, MRPS31, MRPS33, MRPS34, MRPS35, MRPS6, MRPS7, MRPS9, MRS2, MSRA, MSRB2, MSRB3, MTARC1, MTARC2, MTCH1, MTCH2, MTERF4, MTFMT, MTFP1, MTFR1, MTFR1L, MTG1, MTG2, MTHFD1L, MTHFD2, MTHFD2L, MTHFS, MTIF2, MTIF3, MTO1, MTPAP, MTRF1, MTRF1L, MTRFR, MTX1, MTX2, MTX3, MUL1, MUTYH, MYO19, NAGS, NARS2, NAXD, NAXE, NBR1, NDUFA10, NDUFA11, NDUFA12, NDUFA13, NDUFA2, NDUFA3, NDUFA5, NDUFA6, NDUFA7, NDUFA8, NDUFA9, NDUFAB1, NDUFAF1, NDUFAF2, NDUFAF3, NDUFAF4, NDUFAF5, NDUFAF6, NDUFAF7, NDUFAF8, NDUFB1, NDUFB10, NDUFB2, NDUFB5, NDUFB6, NDUFB7, NDUFB8, NDUFB9, NDUFC1, NDUFC2, NDUFS1, NDUFS2, NDUFS4, NDUFS5, NDUFS6, NDUFS8, NDUFV2, NDUFV3, NEU4, NFU1, NGRN, NIF3L1, NIPSNAP1, NIPSNAP3A, NIPSNAP3B, NIT1, NIT2, NLN, NLRX1, NME3, NME4, NME6, NMNAT3, NNT, NOA1, NOCT, NRDC, NSUN2, NSUN3, NSUN4, NT5DC2, NT5DC3, NT5M, NTHL1, NUBPL, NUDT13, NUDT19, NUDT2, NUDT5, NUDT6, NUDT8, NUDT9, OAT, OCIAD1, OCIAD2, OGDH, OGG1, OMA1, OPA1, OSBPL1A, OXA1L, OXCT1, OXCT2, OXLD1, OXNAD1, OXR1, OXSM, PAICS, PAM16, PANK2, PARK7, PARL, PARS2, PCBD2, PCCA, PCCB, PCK2, PDE12, PDE2A, PDF, PDHB, PDHX, PDK1, PDK2, PDK4, PDP1, PDPR, PDSS1, PDSS2, PET100, PGAM5, PGS1, PHB1, PHB2, PHYH, PICK1, PIF1, PIGBOS1, PINK1, PISD, PITRM1, PLD6, PLGRKT, PLPBP, PLSCR3, PMAIP1, PMPCB, PNKD, PNPLA8, PNPO, PNPT1, POLB, POLDIP2, POLG, POLG2, POLRMT, PPA2, PPIF, PPM1K, PPOX, PPTC7, PRDX2, PRDX3, PRDX5, PRDX6, PRELID1, PREPL, PRORP, PRSS35, PTCD1, PTCD2, PTGES2, PTGR3, PTPMT1, PTRH2, PUS1, PUSL1, PXMP4, PYCR2, QDPR, QRSL1, RAB24, RARS2, RBFA, RCC1L, RDH13, RDH14, RECQL4, REXO2, RFK, RHOT1, RHOT2, RMDN1, RMDN3, RMND1, RNASEH1, RPIA, RPUSD3, RPUSD4, RSAD1, RTL10, RTN4IP1, SAMM50, SARDH, SARS2, SCO1, SCO2, SCP2, SDHA, SDHAF1, SDHAF2, SDHAF4, SDHB, SDHC, SDR39U1, SDSL, SELENOO, SERAC1, SERHL2, SETD9, SFXN1, SFXN2, SFXN3, SFXN4, SFXN5, SHMT2, SIRT3, SIRT4, SIRT5, SLC25A1, SLC25A10, SLC25A11, SLC25A12, SLC25A13, SLC25A15, SLC25A16, SLC25A19, SLC25A21, SLC25A22, SLC25A23, SLC25A24, SLC25A25, SLC25A26, SLC25A27, SLC25A28, SLC25A29, SLC25A3, SLC25A30, SLC25A32, SLC25A34, SLC25A35, SLC25A36, SLC25A37, SLC25A38, SLC25A39, SLC25A4, SLC25A40, SLC25A41, SLC25A42, SLC25A44, SLC25A45, SLC25A46, SLC25A51, SLC30A9, SLIRP, SMDT1, SMIM20, SMIM8, SNAP29, SND1, SOD1, SOD2, SPATA20, SPG7, SPHK2, SPIRE1, SPR, SPRYD4, SPTLC2, STARD7, STOM, STOML2, STX17, STYXL1, SUCLA2, SUCLG1, SUCLG2, SUOX, SUPV3L1, SURF1, SYNJ2BP, TAMM41, TARS2, TCAIM, TDRKH, TEFM, TFAM, TFB1M, TFB2M, THEM4, THEM5, THG1L, THNSL1, TIMCC, TIMM10, TIMM10B, TIMM13, TIMM17A, TIMM21, TIMM22, TIMM23, TIMM44, TIMM50, TIMM9, TIMMDC1, TK2, TMEM126B, TMEM143, TMEM14C, TMEM177, TMEM186, TMEM205, TMEM65, TMEM70, TOMM20, TOMM22, TOMM34, TOMM40L, TOMM5, TOMM6, TOMM7, TOP1MT, TOP3A, TRAP1, TRIAP1, TRIT1, TRMT10C, TRMT5, TRMT61B, TRMU, TRNT1, TSFM, TSPO, TST, TSTD1, TTC19, TUFM, TXN2, TXNRD1, TXNRD2, UCP2, UCP3, UNG, UQCC1, UQCR10, UQCRB, UQCRC1, UQCRC2, UQCRH, UQCRQ, USP30, VARS2, VDAC1, VDAC2, VWA8, WARS2, XPNPEP3, YARS2, YBEY, YME1L1, YRDC

Column: 13148_2026_2232_MOESM8_ESM.xlsx-Sheet1-gene
Genes (754): AASS, ABAT, ABCB8, ABCD2, ABCD3, ABHD10, ABHD11, ACAA1, ACAA2, ACACA, ACACB, ACAD10, ACAD8, ACAD9, ACADM, ACADSB, ACADVL, ACAT1, ACCS, ACLY, ACOT11, ACOT13, ACOT2, ACOT7, ACP6, ACSF2, ACSF3, ACSL6, ACSM1, ACSM3, ACSS1, ACSS3, ADCK1, ADCK2, ADHFE1, AFG3L2, AGK, AGMAT, AGPAT4, AGPAT5, AIFM2, AIFM3, AK2, AK3, AK4, AKAP1, AKAP10, AKR7A2, ALDH18A1, ALDH1B1, ALDH2, ALDH3A2, ALDH4A1, ALDH5A1, ALDH6A1, ALDH7A1, ALDH9A1, ALKBH1, ALKBH7, AMACR, AMT, ANGEL2, APEX1, ARF5, ARL2, ARMC10, ATAD1, ATAD3A, ATAD3B, ATP23, ATP5F1A, ATP5IF1, ATPAF1, ATPAF2, AUH, BAK1, BAX, BCAT2, BCKDHA, BCKDHB, BCKDK, BCL2, BCL2A1, BCL2L11, BCL2L13, BCL2L2, BCO2, BCS1L, BDH1, BID, BIK, BLOC1S1, BOK, BPHL, C15orf61, C5orf63, C6orf136, C8orf82, CARS2, CASP3, CASP8, CASP9, CAT, CBR3, CBR4, CCDC127, CCDC90B, CDK5RAP1, CEP89, CHCHD10, CHCHD2, CHCHD4, CHCHD5, CHCHD6, CHCHD7, CHPT1, CISD1, CKMT2, CLPP, CLPX, CLYBL, CMC1, CMC2, COA1, COA4, COA5, COA6, COASY, COMT, COMTD1, COQ10A, COQ2, COQ5, COQ6, COQ7, COQ8A, COQ9, COX10, COX11, COX14, COX15, COX16, COX17, COX19, COX20, COX4I1, COX6B1, COX6B2, COX6C, COX7A2L, COXFA4, CPOX, CPT1A, CPT1B, CPT1C, CPT2, CRAT, CRLS1, CROT, CRY1, CRYZ, CYB5B, CYB5R3, CYP11A1, CYP24A1, CYP27A1, D2HGDH, DAP3, DARS2, DBI, DBT, DCAKD, DCXR, DECR1, DGLUCY, DGUOK, DHODH, DHRS1, DHRS4, DHRS7B, DHTKD1, DIABLO, DMPK, DNA2, DNAJA3, DNAJC15, DNAJC30, DNLZ, DNM1L, DTYMK, DUS2, DUT, EARS2, ECH1, ECHDC1, ECHDC2, ECHDC3, ECHS1, ECI1, ECI2, ECSIT, EFHD1, EHHADH, ELAC2, ENDOG, EPHX2, ERAL1, ETFA, ETFB, ETFDH, ETFRF1, ETHE1, EXD2, EXOG, FAHD1, FAM162A, FAM185A, FARS2, FASN, FASTK, FASTKD1, FASTKD2, FASTKD3, FASTKD4, FASTKD5, FBXL4, FDX1, FDXR, FECH, FHIT, FIS1, FOXRED1, FPGS, FTH1, GATC, GATM, GCAT, GCDH, GDAP1, GFM1, GFM2, GHITM, GLDC, GLOD4, GLRX2, GLRX5, GLS, GLS2, GLUD1, GLYCTK, GOLPH3, GOT2, GPAT2, GPD2, GPT2, GPX4, GRHPR, GRPEL1, GRPEL2, GRSF1, GSR, GSTK1, GSTZ1, GTPBP10, GTPBP3, GUF1, GUK1, HADH, HADHA, HADHB, HAGH, HARS2, HDHD3, HEBP1, HEMK1, HIBADH, HIBCH, HIGD1A, HIGD2A, HINT1, HMGCL, HSCB, HSD17B4, HSD17B8, HSDL1, HSDL2, HSPE1, HTATIP2, HTRA2, IARS2, IBA57, IDH2, IDH3A, IDH3B, IDI1, IFI27, IMMP2L, IMMT, ISCA1, ISCA2, ISCU, ISOC2, IVD, KMO, LACTB, LACTB2, LAP3, LARS2, LDHB, LDHD, LETM2, LETMD1, LIAS, LIG3, LIPT1, LONP1, LRPPRC, LYPLAL1, LYRM1, LYRM2, LYRM4, LYRM7, LYRM9, MALSU1, MARS2, MAVS, MCCC1, MCCC2, MCEE, MCL1, ME2, ME3, MECR, METAP1D, METTL17, METTL4, METTL5, METTL8, MFF, MFN1, MFN2, MGME1, MGST1, MGST3, MICU1, MIMS1, MIMS2, MIPEP, MLYCD, MMAA, MMAB, MMADHC, MMUT, MOCS1, MPC1, MPC2, MPST, MPV17L2, MRM1, MRM2, MRPL1, MRPL10, MRPL12, MRPL13, MRPL14, MRPL15, MRPL16, MRPL17, MRPL18, MRPL19, MRPL2, MRPL20, MRPL21, MRPL22, MRPL23, MRPL24, MRPL27, MRPL28, MRPL32, MRPL33, MRPL34, MRPL35, MRPL36, MRPL37, MRPL38, MRPL39, MRPL4, MRPL40, MRPL41, MRPL42, MRPL43, MRPL45, MRPL47, MRPL48, MRPL49, MRPL50, MRPL51, MRPL52, MRPL53, MRPL54, MRPL55, MRPS10, MRPS11, MRPS15, MRPS16, MRPS17, MRPS18A, MRPS18C, MRPS21, MRPS23, MRPS25, MRPS26, MRPS31, MRPS33, MRPS34, MRPS35, MRPS6, MRPS7, MRPS9, MRS2, MSRA, MSRB2, MTCH1, MTCH2, MTFMT, MTFP1, MTFR1, MTFR1L, MTG1, MTG2, MTHFD1L, MTHFD2, MTHFD2L, MTHFS, MTIF2, MTIF3, MTO1, MTPAP, MTRF1, MTRF1L, MTRFR, MTX1, MTX2, MTX3, MUL1, MUTYH, MYO19, NARS2, NAXD, NBR1, NDUFA10, NDUFA11, NDUFA12, NDUFA13, NDUFA2, NDUFA3, NDUFA6, NDUFA7, NDUFA8, NDUFA9, NDUFAF1, NDUFAF2, NDUFAF3, NDUFAF4, NDUFAF5, NDUFAF6, NDUFAF7, NDUFAF8, NDUFB1, NDUFB10, NDUFB2, NDUFB5, NDUFB6, NDUFB9, NDUFC1, NDUFC2, NDUFS2, NDUFS4, NDUFS5, NDUFS8, NDUFV2, NDUFV3, NEU4, NFU1, NGRN, NIPSNAP1, NIPSNAP3A, NIPSNAP3B, NIT1, NIT2, NLN, NLRX1, NME3, NME4, NME6, NMNAT3, NNT, NOA1, NRDC, NSUN2, NSUN3, NSUN4, NT5DC2, NT5DC3, NT5M, NUBPL, NUDT13, NUDT19, NUDT2, NUDT5, NUDT6, NUDT9, OAT, OCIAD1, OGDH, OGG1, OMA1, OPA1, OSBPL1A, OXA1L, OXCT1, OXCT2, OXLD1, OXNAD1, OXR1, OXSM, PAICS, PAM16, PANK2, PARK7, PARL, PARS2, PCBD2, PCCA, PCCB, PCK2, PDE12, PDE2A, PDF, PDHB, PDHX, PDK1, PDK2, PDK4, PDP1, PDSS1, PDSS2, PET100, PGAM5, PGS1, PHB1, PHYH, PICK1, PIF1, PINK1, PISD, PITRM1, PLD6, PLGRKT, PLSCR3, PMAIP1, PMPCB, PNKD, PNPLA8, PNPO, PNPT1, POLB, POLDIP2, POLG, POLG2, POLRMT, PPA2, PPIF, PPM1K, PPOX, PPTC7, PRDX2, PRDX3, PRDX5, PRDX6, PRELID1, PREPL, PRORP, PRSS35, PTCD1, PTGES2, PTGR3, PTPMT1, PTRH2, PUS1, PUSL1, PYCR2, QDPR, QRSL1, RAB24, RARS2, RBFA, RDH13, REXO2, RFK, RHOT1, RHOT2, RMDN1, RMDN3, RMND1, RNASEH1, RPIA, RPUSD3, RPUSD4, RSAD1, RTN4IP1, SAMM50, SARDH, SARS2, SCO1, SCO2, SCP2, SDHA, SDHAF1, SDHAF2, SDHC, SDR39U1, SDSL, SERAC1, SERHL2, SETD9, SFXN1, SFXN2, SFXN3, SFXN4, SFXN5, SHMT2, SIRT3, SIRT4, SIRT5, SLC25A1, SLC25A11, SLC25A12, SLC25A13, SLC25A16, SLC25A19, SLC25A22, SLC25A23, SLC25A24, SLC25A25, SLC25A26, SLC25A27, SLC25A28, SLC25A29, SLC25A3, SLC25A30, SLC25A32, SLC25A34, SLC25A37, SLC25A38, SLC25A39, SLC25A4, SLC25A40, SLC25A41, SLC25A42, SLC25A44, SLC25A45, SLC25A46, SLC25A51, SLC30A9, SMDT1, SMIM8, SNAP29, SND1, SOD1, SOD2, SPATA20, SPG7, SPHK2, SPIRE1, SPRYD4, SPTLC2, STOM, STX17, STYXL1, SUCLA2, SUCLG1, SUCLG2, SUOX, SUPV3L1, SURF1, SYNJ2BP, TAMM41, TCAIM, TDRKH, TEFM, TFAM, TFB1M, TFB2M, THEM4, THG1L, THNSL1, TIMCC, TIMM10, TIMM10B, TIMM13, TIMM17A, TIMM21, TIMM22, TIMM23, TIMM44, TIMMDC1, TK2, TMEM126B, TMEM143, TMEM14C, TMEM177, TMEM205, TMEM65, TMEM70, TOMM20, TOMM22, TOMM34, TOMM40L, TOMM5, TOMM7, TOP1MT, TOP3A, TRAP1, TRIT1, TRMT61B, TRNT1, TSFM, TSPO, TST, TSTD1, TTC19, TUFM, TXN2, TXNRD1, TXNRD2, UCP2, UCP3, UNG, UQCR10, UQCRB, UQCRC1, UQCRH, UQCRQ, USP30, VARS2, VDAC1, VDAC2, VWA8, WARS2, XPNPEP3, YBEY, YME1L1, YRDC
